Paper: PMC10795938
Gene lists read by software from the paper's tables and supplementary files (Rummagene). Names were converted to human gene symbols, whatever the organism studied; row order is not kept.

Column: dgad525.nxml-Table_2-AMH
Genes (6): CYB5A FGF8 NR5A1 HSD3B2 SOX9 WDR11

Column: dgad525.nxml-Table_2-AMHR2
Genes (6): FGFR1 WNT4 CYP11A1 INSL3 SOX10 POR

Column: dgad525.nxml-Table_2-ANOS1
Genes (6): CYP11B1 WT1 FOXL2 SPRY4 KISS1R PROK2

Column: dgad525.nxml-Table_2-ATRX
Genes (5): DHCR7 RXFP2 MAMLD1 STAR GNRH1

Column: dgad525.nxml-Table_2-CBX2
Genes (5): TAC3 GNRHR DHH SEMA3E MAP3K1

Column: dgad525.nxml-Table_2-CHD7
Genes (5): SOX2 HSD17B3 TACR3 NR0B1 DMRT1

Column: dgad525.nxml-Table_2-CUL4B
Genes (5): NR3C1 TSPYL1 FEZF1 HSD3B2 SOX3
